Paper: PMC11201091
Source: Rummagene, which extracts columns of genes from supplementary tables. Genes are given as human symbols even where the study used another organism, and not in the table's order.

Column: 12967_2024_5404_MOESM1_ESM.docx-0-Gene
Genes (9): BLOC1S1 CISD1 GPX4 SLC25A28 SLC25A37 SLC40A1 SLC7A11 TF TFRC
